Source: Rummagene, which extracts columns of genes from supplementary tables. Genes are given as human symbols even where the study used another organism, and not in the table's order.

Genes (1675): AASS, ABCA1, ABCA2, ABCB4, ABCB6, ABCC10, ABCC3, ABCE1, ABHD6, ABI2, ABT1, ACACB, ACAT2, ACHE, ACKR1, ACKR3, ACO1, ACO2, ACOT9, ACOX1, ACOXL, ACP5, ACP6, ACTG2, ACTMAP, ACTN1, ACTN4, ACTR3, ACTR5, ACVR2B, ADA, ADAMTS2, ADAMTS7, ADGRB2, ADGRE2, ADM, ADSL, AGK, AGMAT, AHNAK, AHNAK2, AIM2, AK1, AKAP1, AKAP4, AKAP9, AKR7A2, ALB, ALCAM, ALDH1A1, ALDH2, ALDH6A1, ALDH7A1, ALDOC, ALOX5AP, AMN, AMOTL2, AMPH, AMT, AMY2B, ANAPC2, ANK1, ANKEF1, ANKHD1, ANKRD46, ANKZF1, ANP32A, ANP32B, ANP32E, ANXA1, ANXA5, ANXA6, ANXA7, ANXA9, AP1G2, AP1S1, AP3D1, AP3S2, AP5S1, APBB1, APOBEC1, APOBEC3B, APOD, APOLD1, APP, APRT, AQP3, ARAP2, ARCN1, ARF4, ARG1, ARHGAP15, ARHGAP17, ARHGAP45, ARHGAP8, ARHGEF1, ARHGEF16, ARHGEF9, ARID1A, ARID3A, ARID3B, ARID5A, ARIH2, ARMCX1, ARNT2, ARPC1B, ARPC3, ARPC5L, ARSG, ARSJ, ASAP1, ASB13, ASB9, ASCC1, ASCL1, ASF1A, ASL, ATF7IP2, ATG4B, ATG4D, ATN1, ATOSB, ATP1A1, ATP1B1, ATP2A3, ATP5F1C, ATP5ME, ATP6V0D1, ATP6V0E1, ATP6V1B2, ATP6V1D, ATP6V1G2, ATP6V1H, ATP9A, AVEN, AVL9, AVPI1, AVPR2, BACE2, BAG1, BAG3, BANF1, BARX2, BATF, BAX, BBS1, BCAR3, BCAS4, BCAT1, BCCIP, BCHE, BCL2L1, BCL2L11, BCL3, BCOR, BCS1L, BEND5, BEST1, BEX1, BEX3, BHLHE40, BIK, BIN2, BIN3, BIRC2, BIRC5, BLVRA, BMP1, BMP4, BNC2, BOLA1, BPHL, BRAP, BRD9, BST1, BTBD8, BTG3, BTNL3, C12orf43, C1QBP, C1QL1, C1QTNF3, C1orf159, C1orf54, C1orf74, C4BPA, C5orf22, C6orf15, CA1, CABYR, CACNA1A, CACNA2D3, CACTIN, CALCA, CALML4, CALU, CAP1, CAP2, CAPN1, CAPRIN2, CARM1, CARS1, CASP6, CASZ1, CAV1, CAVIN1, CBR3, CCDC102B, CCDC17, CCDC28A, CCDC69, CCDC81, CCDC85B, CCDC92, CCL2, CCL5, CCL8, CCN1, CCNI, CCPG1, CCR1, CCR7, CD151, CD1A, CD1B, CD1E, CD247, CD33, CD37, CD38, CD3D, CD3E, CD3G, CD48, CD52, CD53, CD6, CD69, CD7, CD72, CD79A, CD79B, CD9, CD93, CDC25A, CDC42EP3, CDC45, CDH1, CDH2, CDH4, CDH6, CDIP1, CDK11B, CDK13, CDK2AP2, CDK4, CDK5R1, CDKN2AIP, CDKN3, CDS1, CDT1, CDX1, CDX2, CDYL, CELA3A, CENPC, CENPN, CENPO, CEP15, CEP170B, CEP192, CEP290, CEP63, CEP72, CFLAR, CHAF1A, CHD1, CHD1L, CHGB, CHRNA2, CHRNA5, CHRNA9, CHST11, CHTOP, CHUK, CIDEB, CISH, CKAP4, CKS2, CLASP2, CLCN5, CLCN7, CLDN14, CLEC4A, CLIC1, CLTB, CLU, CNN3, CNPPD1, COG2, COL10A1, COL14A1, COL16A1, COL1A2, COL4A2, COL5A1, COL5A3, COL8A1, COPS8, COQ8A, CORO7, CORT, COTL1, COX5A, COX7A1, CPA3, CPN1, CPSF6, CR2, CRB3, CRISP3, CRISPLD2, CRK, CRKL, CRYBB1, CRYBG2, CSAG2, CSF1R, CSNK1E, CSNK1G2, CSPG4, CSPG5, CSPP1, CSRP2, CST3, CTBP1, CTBP2, CTH, CTNNAL1, CTNS, CTSA, CTSV, CTSW, CTSZ, CTTN, CUEDC1, CYB561D2, CYB5R2, CYP2C9, CYP2J2, CYP7A1, CYREN, CYTIP, CZIB, DAB2, DAPK3, DAZ1, DCP1A, DCT, DCTN6, DDAH1, DDIT3, DDOST, DDX11, DDX24, DDX49, DEF6, DENND1C, DENND2B, DENND2D, DENND4B, DENND5A, DEPDC1, DERL2, DGKA, DHRS2, DHTKD1, DHX30, DHX38, DHX9, DIABLO, DIAPH1, DIMT1, DIPK1A, DKK3, DLEC1, DLGAP4, DLX5, DMBT1, DNAAF1, DNAH1, DNAH3, DNAI7, DNAJA1, DNAJC12, DNAJC7, DNAJC8, DNASE2B, DND1, DNM2, DNMT1, DOCK10, DOP1A, DSE, DSP, DSTN, DTNBP1, DTX2, DUS1L, DUS2, DUSP14, DUSP4, DUSP9, DYNC1I1, DYNC2I2, DYNLT1, DZANK1, DZIP1, E4F1, EBNA1BP2, EBP, ECI1, ECI2, ECM1, EDDM3A, EDN2, EDNRB, EEF1E1, EFNA1, EGFL7, EGFL8, EGR1, EGR2, EIF3L, EIF4A1, ELF2, ELF3, ELK3, ELMO3, ELN, ELOA, ELOVL1, ELOVL3, ELOVL5, ELP5, EME1, EN1, ENKD1, ENO1, ENOSF1, ENPP2, ENSA, EPB41, EPB41L1, EPCAM, EPHA1, EPHA2, EPHB2, EPM2A, EPS8L1, ERG28, ERGIC3, ERMAP, ESRP2, ETV4, EVPL, EWSR1, EXO1, EXOSC7, EXOSC8, EXPH5, EXT2, EYA2, EZH2, F12, FABP1, FABP7, FAF1, FAH, FAM114A1, FAM50A, FANCG, FANCI, FARP2, FARSA, FAS, FAT2, FBN1, FBXL15, FBXL2, FBXO3, FBXO5, FBXO7, FBXW7, FCGR2A, FEN1, FEZ1, FGF1, FGF12, FGF18, FGF3, FGFR2, FGFR4, FHIP2A, FHL2, FIBP, FIP1L1, FIRRM, FKBP14, FKBP1A, FKBP9, FLAD1, FLII, FLNA, FLOT2, FMNL1, FN1, FNBP1, FOLH1, FOSL1, FOXE1, FRAT2, FRMD4B, FSCN1, FSD1, FTH1, FUCA1, FUT5, FUT7, FXR1, FYB1, FYN, G6PC3, GABRB1, GAD1, GADD45B, GAK, GALE, GALK1, GAP43, GART, GATA3, GBA1, GBA2, GBE1, GCN1, GCNT3, GEMIN8, GFI1, GFM1, GFPT1, GFRA3, GGA1, GGPS1, GINS2, GJB1, GLIPR1, GLRX5, GLS2, GMDS, GMFG, GMIP, GNA11, GNAL, GNAS, GNB1, GNB5, GNG11, GNMT, GNPAT, GOLGA4, GOLGA8A, GOLGB1, GOLM1, GPALPP1, GPNMB, GPR137B, GPR35, GPR6, GPS1, GPSM2, GPX1, GRAP2, GRHPR, GRIA3, GRIN3B, GRINA, GRK3, GRPR, GSDME, GSN, GSTA1, GSTM2, GTF2I, GTF2IRD1, GTF3C3, GTPBP3, GYG2, GYPC, GZMA, GZMM, H2AC17, H2AC25, H3C1, H3C2, H3C4, H4C11, H4C3, HACL2, HADH, HADHA, HAUS4, HCAR2, HCFC1R1, HCLS1, HDAC1, HDAC2, HDAC7, HDLBP, HEBP1, HEBP2, HEMK2, HERPUD1, HEY1, HGSNAT, HHEX, HIRA, HIVEP1, HLA-C, HLA-DPB1, HLA-G, HMG20B, HMGB2, HMGCS2, HMGN3, HMGN5, HMOX2, HNF1A, HNF1B, HNRNPA1, HNRNPCL1, HNRNPD, HNRNPDL, HNRNPM, HNRNPU, HNRNPUL2, HOMER2, HOMER3, HOOK2, HOXA10, HOXA11, HOXA5, HOXB7, HOXB8, HOXC13, HOXC5, HP, HPR, HPS1, HPS3, HS3ST1, HSP90B1, HSPA14, HSPA9, HSPB7, HSPE1, HYAL2, ICAM2, ICAM4, ID1, IDH2, IER3IP1, IFI35, IFT140, IFT81, IGF1, IGF2BP2, IGFBP7, IKBKB, IKBKG, IKZF1, IL11RA, IL12B, IL13, IL13RA1, IL18BP, IL1B, IL1R1, IL1R2, IL23A, IL24, IL2RG, IL9, ILF2, ILK, ING3, ING4, INKA1, INPP5B, INTS5, INTS6, INTS7, INVS, IPO7, IQCB1, IRAG2, IRF8, IRX5, ITGA5, ITGA7, ITGA9, ITGB1BP1, ITGB4, ITGB5, ITGB7, ITIH5, ITK, ITM2A, ITPR3, ITSN1, IZUMO4, JADE2, JAK2, JAKMIP2, JAM2, JHY, JUN, KANK1, KANK2, KAT2B, KAT7, KATNA1, KAZALD1, KCMF1, KCNE4, KCNF1, KCNH2, KCNJ12, KCNJ6, KCNK2, KCNMA1, KCNN2, KCNQ1, KDELR2, KDM1A, KDM4A, KDM6B, KEAP1, KIF1C, KIF23, KIF3A, KIFBP, KIR2DL1, KIZ, KLF1, KLF10, KLF5, KLK10, KLK3, KMO, KNTC1, KRR1, KRT15, KRT20, KRT4, KRT6B, KRT6C, KRT8, KYNU, LAD1, LAMA3, LAMA5, LAMB1, LAMTOR5, LAPTM4A, LARP6, LARS2, LATS1, LCAT, LCP2, LCT, LEFTY1, LEPR, LETMD1, LGALS3, LGI4, LHFPL6, LIF, LIMK2, LLGL1, LLGL2, LMBR1L, LMNA, LMNB1, LMO2, LOC102724971, LOX, LPAR6, LPCAT4, LPP, LRP6, LRRC37A3, LRRC49, LSM6, LST1, LTK, LUC7L2, LY6D, LY86, LYPD3, LYPLA2, LYSET, LYZ, MAEA, MAGEC1, MAGEC2, MAGED2, MAK, MALL, MALT1, MAN1A1, MAP4K1, MAPK13, MAPK7, MAPKAPK5, MAPRE2, MARCHF2, MARCKSL1, MAST1, MATN2, MAX, MAZ, MB, MBD3, MBNL2, MBOAT7, MC1R, MCC, MCCC2, MCF2L2, MCM2, MCM3, MCM4, MCM6, MCM7, MCOLN3, MCUB, MDH1, MDM2, MED12, MED16, MED18, MED4, MEF2A, MEP1B, MET, METAP2, METTL3, METTL9, MFHAS1, MGAM, MIA, MIA2, MIA3, MICA, MICAL2, MIEF1, MIEN1, MINDY2, MKS1, MLANA, MLF1, MLH1, MLPH, MMACHC, MMP23B, MMP8, MPDZ, MPHOSPH10, MPP1, MR1, MRAS, MRM3, MRPL16, MRPL33, MRPL43, MRPS2, MSH2, MSN, MSRB2, MT1HL1, MT2A, MTCL1, MTCP1, MTERF1, MTNAP1, MTO1, MTUS1, MUC1, MVK, MYB, MYC, MYCBP2, MYH14, MYH9, MYL6, MYL9, MYLK, MYO1B, MYO5A, MYO5C, MYO7A, MYO7B, MYOM2, MYRIP, NAA11, NAA16, NAALADL1, NAB2, NACA, NAGK, NAMPT, NARF, NBEAL2, NBL1, NCALD, NCDN, NCF2, NCKAP1, NCOA3, NCR3, NDN, NDUFA10, NDUFA6, NDUFA8, NDUFC1, NECTIN1, NEFH, NEFL, NEFM, NELFA, NELFE, NET1, NFATC3, NFIB, NFKB2, NFRKB, NFYB, NGF, NID2, NINJ2, NISCH, NIT1, NKAIN4, NKAPD1, NLGN4Y, NLK, NMB, NMD3, NME7, NMT2, NNMT, NOAZFP, NOP14, NOTCH1, NOTCH4, NPAS1, NPAS2, NPEPL1, NPPB, NPR2, NPTN, NPTX2, NR2C2, NR2E1, NR2E3, NRBP1, NRCAM, NRF1, NRN1, NRP2, NSMAF, NSMCE4A, NSUN5, NTAN1, NUCB2, NUFIP1, NUP107, NUP133, NUP160, NUP188, NUP210, NXF3, OAT, OCRL, OLFML2B, OPTN, ORC1, OSBPL2, OSGEP, OSTF1, OSTM1, OTUB1, P4HA2, PAF1, PAGE4, PAK5, PAM, PAN2, PANK4, PAPSS2, PARG, PARP3, PARVB, PAX3, PAXIP1, PBX1, PBX3, PCBD1, PCDH11Y, PCDHB11, PCDHB14, PCDHB5, PCMT1, PCNA, PCSK5, PDCD10, PDCD4, PDE4D, PDE4DIP, PDE9A, PDLIM1, PDLIM3, PDSS1, PEA15, PECAM1, PERP, PEX11A, PEX11B, PEX3, PEX7, PFDN5, PFN2, PGBD5, PGCKA1, PGM1, PHACTR1, PHC1, PHC2, PHF1, PHF3, PHTF2, PI15, PI4KB, PIERCE1, PIEZO2, PIGF, PIGH, PIGO, PIN4, PISD, PITRM1, PITX1, PITX3, PKD2, PKIG, PKLR, PKP3, PLA2G4B, PLA2G4C, PLAA, PLAGL1, PLAU, PLAUR, PLCB3, PLCB4, PLCD1, PLCG1, PLD1, PLEKHA5, PLEKHF1, PLEKHH1, PLEKHM2, PLEKHO1, PLG, PLK1, PLK2, PLP2, PLPP1, PLSCR3, PLTP, PLXNB1, PLXNB3, PMM1, PNN, PNRC2, PODNL1, POFUT2, POGZ, POLDIP2, POLR1C, POLR2B, POLR2C, POLR2G, POLR3E, POLR3F, POLRMT, PON2, POR, POU1F1, POU2F1, PPA1, PPIC, PPP1CA, PPP1R14B, PPP1R35, PPP1R8, PPP3CC, PPP4R1, PPP4R4, PPP6R2, PRCP, PRDX2, PRKACG, PRKAG2, PRKCB, PRKCD, PRKD1, PRKD3, PRLR, PRMT2IP, PROCR, PRPF19, PRR16, PRR7, PRRC2C, PRSS22, PRSS23, PSEN2, PSG2, PSG3, PSG8, PSMA1, PSMB5, PSMB9, PSMC6, PSMD6, PSME4, PSRC1, PTCD2, PTCRA, PTGER3, PTHLH, PTK2B, PTP4A3, PTPN4, PTPRC, PTPRCAP, PTPRD, PTS, PTTG1, PUM1, PUM2, PWP1, PWP2, PXMP2, PXMP4, QTGAL, R3HCC1, RAB11FIP5, RAB13, RAB17, RAB25, RAB2A, RAB32, RAB38, RABL6, RAD17, RAD51, RAD9A, RAI2, RAMP1, RANBP1, RAP1GDS1, RAPGEF3, RARA, RASA3, RASGRP2, RASIP1, RASL10A, RBBP4, RBFOX2, RBKS, RBM12, RBM25, RBM26, RBM38, RBMS2, RBPJ, RBX1, RCAN3, RCBTB1, RCBTB2, RCN1, RCN2, RDH8, REC8, RECQL, RECQL5, REL, RESF1, RET, RETREG2, RETSAT, REXO2, RGS14, RGS3, RGS7, RGSL1, RHAG, RHBDF1, RHOC, RHOG, RHOQ, RHOT2, RIPOR1, RLF, RLN2, RNASEH2B, RNF103, RNF11, RNF14, RNF19B, RNF214, RNH1, ROPN1, ROR2, RPAP1, RPL10A, RPL13A, RPL21, RPL32, RPS10, RPS14, RPS15, RPS21, RPS24, RPS29, RPS6, RPS6KB2, RPS7, RPUSD2, RRAGA, RRAS, RRAS2, RRN3, RSL1D1, RSRC2, RSRP1, RTF1, RTL8C, RTN4, RUBCNL, RUSC1, RXRG, RYR2, S100A1, S100A10, S100A14, S100B, S100PBP, S1PR4, SACS, SAFB, SAGE1, SAMHD1, SAMSN1, SAP30L, SART3, SASH1, SCAF4, SCAMP4, SCARB1, SCG3, SCHIP1, SCLY, SCN1A, SCNN1A, SCO2, SCYL2, SCYL3, SDC4, SDCBP, SDCCAG8, SDHAF3, SDR39U1, SEC14L1, SEC23B, SELENOP, SEMA4D, SENP5, SEPTIN10, SEPTIN5, SEPTIN6, SERPINA4, SERPINB6, SERPINE1, SERPING1, SERPINH1, SERPINI2, SETD1B, SETD2, SETD6, SETDB1, SETX, SF3A2, SF3B1, SF3B3, SFI1, SFPQ, SGCE, SGCG, SGF29, SGK2, SGSH, SH2B1, SH2D1A, SH2D2A, SH2D3A, SH3BGRL3, SH3BP4, SH3GLB2, SHC1, SHCBP1L, SHOX2, SIAH2, SIGIRR, SIGLEC6, SIT1, SKAP1, SKIC8, SKIL, SLC10A3, SLC12A7, SLC15A1, SLC19A2, SLC1A4, SLC25A1, SLC25A10, SLC25A14, SLC25A17, SLC25A28, SLC27A2, SLC29A1, SLC29A2, SLC2A11, SLC2A4RG, SLC31A2, SLC33A1, SLC37A1, SLC38A6, SLC39A1, SLC39A7, SLC3A1, SLC45A2, SLC4A7, SLC4A8, SLC66A3, SLTM, SMAD6, SMARCA1, SMARCA5, SMARCD2, SMPD1, SMPD2, SMPDL3B, SNF8, SNRNP25, SNRPB, SNTB1, SNX7, SOAT1, SOD2, SON, SORL1, SOX3, SPACA9, SPARCL1, SPART, SPATA20, SPATA2L, SPDL1, SPIDR, SPINT2, SPR, SPRR1A, SPSB2, SPTB, SPTBN2, SPTBN5, SRBD1, SREK1, SRGN, SRPX, SRSF3, SRSF6, SRSF9, SS18L1, SSB, SSH1, SSH3, SSRP1, SSX3, ST14, ST3GAL4, ST7, ST8SIA1, STAG3, STAM2, STAT4, STEAP3, STK17A, STMN1, STN1, STX18, STX7, STYK1, SULT1A3, SUMO4, SUOX, SUPT20H, SUPT7L, SYNCRIP, SYNJ1, SYTL3, SYVN1, TACC2, TACC3, TACSTD2, TAF10, TAF11, TAF1A, TAF1C, TAF4, TAF5, TAOK2, TAPBPL, TAX1BP1, TBC1D2, TBC1D22A, TBC1D8, TBL3, TBP, TCF4, TCF7, TCF7L2, TDG, TELO2, TESC, TESMIN, TEX13B, TFB1M, TFDP2, TFEB, TFF3, TFIP11, TFPI, TFPT, TFR2, TGFB1I1, TGFBI, TGFBR2, TGIF1, THBS1, THOC2, THSD4, THTPA, THYN1, TIAL1, TIAM2, TICAM1, TIGAR, TIGD6, TIMELESS, TIMM17A, TIMP1, TJP3, TK1, TKFC, TLE1, TLE3, TLE5, TLN1, TM4SF1, TM4SF4, TM6SF1, TM7SF2, TMC5, TMCO1, TMEM100, TMEM131L, TMEM161A, TMEM163, TMEM176A, TMEM176B, TMEM177, TMEM268, TMEM45A, TMEM62, TMEM91, TMEM94, TMPRSS4, TMSB10, TNC, TNFRSF10B, TNFRSF12A, TNFRSF14, TNFSF11, TNIP1, TNNC1, TNP1, TOE1, TOMM22, TOP2B, TOR1AIP1, TOR3A, TPD52L1, TPI1, TPM1, TPP2, TPR, TPST1, TPT1, TRAF3IP2, TRAF3IP3, TRAF4, TRAK1, TRAPPC3, TREX2, TRIM15, TRIM2, TRIM3, TRIM48, TRIO, TRIP11, TRIP13, TRNAU1AP, TRPC4, TRPM1, TRPM4, TRPV2, TRPV6, TSC22D2, TSEN34, TSFM, TSHR, TSLIG3A, TSPAN12, TSPAN32, TSPAN4, TSPO, TST, TTC28, TTF1, TTLL7, TUBA1A, TUBAL3, TUBB2A, TUBB4B, TUBB6, TUBG2, TUBGCP3, TUSC3, TVP23B, TYR, TYW2, UBA7, UBASH3A, UBE2D2, UBE2L3, UBE2Z, UBE3A, UBE4B, UBOX5, UBXN6, UCKL1, UFL1, UGT1A1, UNC119, UPF3A, UPF3B, UPK1B, UPP1, USP15, USP19, USP39, USP7, VAV1, VDAC3, VIM, VLDLR, VPREB1, VPS13A, VPS33A, VPS9D1, VRK1, VRK3, VSIG2, VWA5A, WDR13, WDR19, WDR3, WDR55, WDR74, WDR76, WEE1, WIPI1, WNT5A, WNT5B, WRAP73, WSB2, WWC1, WWOX, XCL2, XYLT2, YEATS4, YIPF2, YIPF5, YIPF6, YPEL5, YRDC, ZAP70, ZBP1, ZBTB5, ZC4H2, ZCCHC17, ZDHHC11, ZEB2, ZFX, ZFYVE26, ZKSCAN4, ZMYM2, ZMYND10, ZNF107, ZNF117, ZNF133, ZNF136, ZNF142, ZNF155, ZNF184, ZNF195, ZNF219, ZNF22, ZNF225, ZNF273, ZNF277, ZNF281, ZNF324, ZNF35, ZNF358, ZNF423, ZNF444, ZNF45, ZNF467, ZNF606, ZNF613, ZNF688, ZNF692, ZNF711, ZNF74, ZNF747, ZNF764, ZNF839, ZW10, ZYX
Column: 1471-2164-10-218-S2.xls-sheet1-External_Name
Caption: and predicted targets from TargetScan 4.1 and miRBase::Targets 5, respectively (Additional files 1 and **2**)  Additional file 2Significantly correlated microarray probe pairs. Significantly correlated microarray probe pairs, predicted by miRBase. Pearson correlation coefficients, p-values and Benjamini and Hochberg adjusted p-values are listed  Click here for file

Paper: PMC2686738 (part 2 of 2)
